Paper: PMC9537376
Gene lists read by software from the paper's tables and supplementary files (Rummagene). Names were converted to human gene symbols, whatever the organism studied; row order is not kept.

Column: Table_1.xlsx-Panglao_DB_Plasma_celltypes-official_gene_symbol
Caption: (https://azimuth.hubmapconsortium.org), resulting in the identification of 27 prevalent cell types in kidney tissue ( **Table S1**)  Click here for additional data file
Genes (111): MZB1, NRP1, TMEM156, MS4A1, HTRA2, LIME1, GZMB, AMPD1, CD86, IRF8, KLK1, ST6GALNAC4, PDK1, BCL11A, IRF4, CD80, CD9, MANEA, HLA-DOB, CDH1, PRDM1, IRF5, GPR25, BST2, TNFRSF13B, PRKCA, IL3RA, CXCR4, CD19, KCNA3, NIBAN3, MS4A4A, CD93, CUX2, RGS13, FCRL2, CLEC4G, CD40, GNG7, SERPINF1, ZFAT, CYCS, CLEC4C, IL16, GRM8, CD24, SLC15A4, TCF4, ENPP1, H2AC8, PACSIN1, SIK1, ANGPT4, KLF4, MAST1, ZBP1, LILRA4, CCR9, ITM2C, DERL3, JCHAIN, ERN1, TLR9, PTCRA, CD8A, SDC1, CD27, BLNK, S100A8, IRF7, MAN1A1, CD38, CD79A, TLR7, CD74, REN, ABCB9, TNFRSF17, GPR183, FCGR2B, BHLHA15, MAP3K8, PPIB, DIABLO, DENND5B, CCR7, EAF2, MCTP2, CXCR3, P2RX5, LAMP5, SPIB, CCR10, SSR4, MROH7, RASGRP3, TGM5, IL17RB, CD4, CD37, UGT2B17, PAX7, ETV6, CD83, PIAS1, PNOC, ZNF165, CARD6, SPAG4, KCNG2, IGLL1
